Gene lists read by software from the paper's tables and supplementary files (Rummagene). Names were converted to human gene symbols, whatever the organism studied; row order is not kept.

Genes (8): EEIG1 GADD45G ANXA1 MYLIP TSC22D1 DDIT3 SLC44A2 ARC
Column: 41598_2021_93142_MOESM6_ESM.xlsx-Munka1-Gene
Caption: BoHV-1 infection were designed using the PrimerQuest™ Tool (Integrated DNA Technologies, IDT) (Supplementary Table **S5**)  Supplementary Table S5

Genes (22): DDIT3 CARM1 IFRD1 HMGN3 SQSTM1 MT2A GADD45B IRF9 TSC22D1 HNRNPDL CXCL5 HSPG2 ATF3 HDAC7 LASP1 SRSF5 GADD45A PRKAR2B SLC44A2 IL11 TMEM190 ID2
Column: 41598_2021_Article_93142.nxml--Gene
Caption: We performed DE analysis (with FDR = 0.0**1**)  Up- and downregulated bovine genes in response of viral infectionLASP1HDAC7CARM1SLC44A2HSPG2IL11PRKAR2BDDIT3IRF9TSC22D1GADD45ACXCL5LOC100174924SRSF5IFRD1MT2AGADD45BLOC100847143LOC100847759ATF3TMEM190HMGN3SQSTM1ID2HNRNPDL

Genes (653): S100A11 HOMER2 HNRNPA2B1 LRRCC1 ST13 LARP4B RPS19BP1 NUDT22 OSBPL3 NFE2L1 PDLIM7 SLC25A5 RAN NFAT5 HSPA5 RPS15A SLC38A2 DCBLD2 ACAT2 MYL9 PCGF1 RPL11 ASS1 ID3 STIP1 RPL10 SNRPE MRPL50 PFDN2 UQCR11 SH3BGRL ATP5MC1 RCAN1 H2AX MX1 RPS28 HADHB SNRPD2 DYNLRB1 RPS12 CCDC80 HNRNPM TXNDC17 LSM8 MRPS11 PI3 COTL1 DUSP6 TMEM190 GPX4 GNG11 PLBD2 CCNL2 SPA17 PRKAR2A RNH1 PLD3 SLC29A1 NUFIP2 TFIP11 COQ7 NDUFV2 AP2S1 EPHA2 NDUFA6 MRPS14 DNAJB1 TUBB2A SOD1 RPS6 CD44 APAF1 SUB1 BNIP3 CIT HMGN2 VIM PCBP2 RENBP CNP ATP5PD SNAP29 UQCRB RPL30 APC CHCHD5 PAPOLG PHLDA1 ANXA2 RPL8 CDCP1 FDFT1 CITED2 DIP2B ETS2 FST SSR4 KIF23 ANKLE2 BID PEG10 CDH17 ANKRD1 EIF2S2 EPSTI1 LGALS3 DCTN1 NCOR2 FSTL3 ETNK1 UBE2C RPS23 PPM1G ELOVL1 ETFBKMT KLF5 CEP83 TPI1 SUPT4H1 COL11A1 NPC2 PXDC1 FERMT2 RWDD1 RPL36A DAP3 IFI6 GSTP1 MRPL27 PET100 PARD6B BOLA2B CCT3 HMMR HK1 MAT2A GNG2 SRF OGA WDR74 PSMC3 PFN1 ATF3 CALB1 SSBP1 RPSA USP31 SLC25A3 NDUFB4 RPS10 RASL11A NEXN KRT18 S100A14 MIS18BP1 TUFT1 SLC25A4 GNG5 MAPKAPK3 MDM4 PNPT1 MKNK2 RPS15 ATIC TICRR MYC SMAD7 HSD17B4 CRIP1 SQSTM1 EMC2 SMIM26 SLC7A5 CCNL1 DYNC1LI2 MRPS23 NT5C WSB1 PSMD4 EFNB2 CAVIN1 MORF4L2 MYL6 ASNS RPS20 GMNN RAD51B PHGDH PKDCC ZNF106 S100A10 GCH1 RBM8A CKS2 CHP1 RPL14 RNF114 ARC MSLN NAMPT RBM39 CCNB1 TDP2 KNSTRN TTR CHMP2A NDUFC1 ID2 IFRD1 ERO1A TRAM2 LRCH3 GADD45A GPX8 CD9 UQCRC1 SOCS3 ALAS1 SLCO4A1 SNRPG SNRPC HERC5 CTSV TUT7 VEGFA BRD2 RPL38 F3 RRM2 SLC7A2 ATP5MG PSMC5 TSTD1 IGFBP6 EPCAM MDH2 ATG3 ACTB SPCS2 JUNB ASPM RPS2 LAMTOR2 RPL36 LAMTOR4 CEP55 BOLA3 RPS5 CFL1 ITGB1 DDIT3 RNF122 UCHL3 ARPC1B HOGA1 CXCL5 S100A4 KLHL21 LAMB1 CALR ACTR2 EXO1 TIMP1 COXFA4 GPATCH2L FAM89B SKIC8 NDUFA13 CRYAB RPS3 ATP5IF1 PLAU PRPS1 FH HSPD1 CFAP20 FLT1 THBS1 CYP24A1 INTS6 MAGED2 UBL5 NDUFS5 LASP1 NDUFB8 SDHAF4 YBX3 TXNDC9 FLNA TRANK1 CLUH CTSD UQCRH BUB1B LGALS1 CTR9 TNFRSF10D ZC3HAV1 TOP2A IL11 LSM5 BIN1 EMX2 ZCRB1 ANKRD33B NDUFA1 TUBA4A CSRP2 NAA10 EEIG1 GOT2 ATG4D PGD CD74 POMP GLUL PSAT1 TPM1 RPL37 HNRNPA3 FILIP1L MYLIP MBD1 GPC1 NDUFS4 ATP2A2 PIK3C2A UBTF TMEM123 SUPT20H TOMM40 RICTOR CDKN2AIP DYNLL1 PIN4 RBM25 PGK1 RPL3 RPS21 ATP5PF RPS26 SCN3B PDIA3 CCNE2 PABPC1 ACSL5 TPT1 VCL SNAI1 TXN HSPB1 CHURC1 PSMB6 SNRNP27 ATP5MF ADGRG1 AIMP1 AP2A1 TRIM28 CCN1 RPS16 JMJD6 PSMG4 SREBF1 CCNF NME2 ZFP36 PAX8 CCDC160 ALDH1A1 NOP56 ADH5 ARHGDIB AKAP8L USP1 CNIH1 HSPA8 PLK2 TERF2IP ORMDL2 SOX9 PSMB3 IRF8 SLC34A2 OTUD4 CHMP3 HDAC7 WNK1 MRPL58 USP22 PRPF38B GNL3 TRIM25 CYB5R3 SCAF4 PCNA RPL5 SORBS2 GTF2B DUSP1 POLR2G LFNG RPL39 HERC6 SRSF11 POLR2K SRSF7 FTH1 LAMP2 SERTAD1 SNRNP48 COX7C DBI BUD23 ADIPOR2 GADD45G TKT TAF10 NHERF1 SLC44A2 BPNT2 HCFC1R1 PARP14 B3GALNT1 PSMC6 SMG7 LIPG COPS9 PSMB1 PRRX1 POLR2J TFPI2 PSMB4 H2AZ2 NEDD9 CAPG MAP1LC3B STT3B STEAP1 CD63 SCOC SEC61G SYBU USP18 ALAD TRAPPC4 IER3 ARPC2 GADD45B NUCKS1 STMN1 KITLG EIF4B SLC25A36 MT2A CDC26 ASF1B SERBP1 CDC25A CHCHD2 CD46 PRRC2C CSRNP2 RPL31 RBM38 UBB S100A2 PSMA2 PAICS HSPG2 SMC4 GPATCH8 UBE2L3 TPM3 FNDC3B CDKN1A FAM204A PAPOLA SQLE OST4 FKBP11 IRF9 BLOC1S1 E2F8 HSD3B1 UPRT CRCP MDH1 SMNDC1 ITGA5 UBXN4 GSTA1 PKP2 TMBIM6 DTL RIF1 POLR2A SEM1 HMOX1 NDUFB9 ATP5PO RDH10 BHLHE40 GAPDH HSPA9 CENPA VASN TUBB SAT1 MIDN FSCN1 MICAL1 PGAM1 TAP1 EIF4A2 ACO2 BCL2L11 RPL19 RPS29 AGO3 YAP1 SLC25A6 WARS1 TUBA3E HBEGF ISG15 PLAC8 SNRPA RBMS2 TENT5B COPB1 COX17 HMGN3 SLIRP MAP3K2 TEX30 RPS19 COX7A2 ATF4 ATOX1 SF3B5 PAXBP1 CCDC167 GPX1 HSBP1 NBN ZBTB35 PFDN4 NTN4 ARFIP2 RFC3 TSC22D1 CAT PPIA AZIN1 FDPS CCT6A DENND5A YBX1 PLGRKT KPNA2 KRCC1 HMGB2 PMEPA1 INSIG1 SLC6A8 SRSF5 CBX3 TMEM126A ARHGAP29 PHLDA2 PARP10 ZNF207 NAA50 YWHAZ RPL4 IRF7 NAA38 NOP2 KRT8 RHEBL1 ATP5F1E KIFAP3 RPL18A MIB1 ARF3 CIAO2A SFPQ FTL FNBP4 ANXA1 PSMA1 AGO2 WASHC3 HJURP IGFBP7 PFDN1 CCNT2 HNF1B CBX4 TNFRSF12A PTPN14 ID1 SPC24 ADAR KGD4 BAZ1A HSD11B1 CHD7 MRPS33 SPP1 TAF1D HHEX DHX16 HMGA1 ATP5MC3 TGFB2 NDUFS1 SP140 CCNG1 AMZ2 POLE3 SOD2 RIGI PDAP1 TNFSF15 ARID4B SLC1A5 LDHA VCP EIF4A1 RPS3A H1-10 RNF181 AXL DUSP5 ITGA3 SRP19 SNX2 NXF1 FGFR2 HES2 KLF6 RGMB NOCT RPL34 CACTIN HNRNPDL EPB41L1 PSMD1 EIF1 PSAP PODXL
Column: 41598_2021_93142_MOESM3_ESM.xlsx-Rel_expr-Gene
Caption: six clusters of genes with distinctive expression profiles (Fig. 4a, b and Supplementary Table **S2**)  Supplementary Table S2

Genes (30): VPS29 PSMB2 RPL30 RPL31 CALM1 ZC3H10 RPL10A RPL8 RPL27 RPS5 PFN1 NUCLEOLIN SNRPD3 GPI TUBA1B RPL14 OAZ1 EMC7 PSMB4 RPL32 HSPA8 UBA52 RAB7A RPS24 CHMP2A VCP RPL4 BSG REEP5 MIF
Column: 41598_2021_93142_MOESM4_ESM.xlsx-list_of_house_keeping_genes-HGNC_gene_symbol
Caption: coefficient (R) and the significance between each biological replicate and measurement point (Supplementary Table **S3**)  Supplementary Table S3

Paper: PMC8270970
